Gene lists read by software from the paper's tables and supplementary files (Rummagene). Names were converted to human gene symbols, whatever the organism studied; row order is not kept.

Genes (114): AKR1C3, ANK2, ANK3, AP2A1, APOO, AQP3, ATP5IF1, BLNK, CAPZB, CCDC167, CDK2AP1, CDKN2B, CLDN1, CNBP, COXFA4, CPSF7, CRCT1, CSTB, CTSA, DGKI, DMRTC2, DRG1, EEF1A1, EEF1B2, ERAL1, FAU, FTH1, GAPDH, H1-0, HADHA, HEBP2, HSPB1, HSPE1-MOB4, ID1, JMJD6, JUP, KRT6A, LCE3D, LCN2, LGALS7B, LIN52, LRRC75A, LYPD3, MAFF, MAPK13, METAP2, MGST1, MORF4L1, MRPS15, MTCH2, NDC80, NEU1, PKM, PLEKHA7, PLEKHN1, PPL, PRDX6, PRELID1, PSMB1, PTK2, PTP4A2, PYCARD, RAB5C, RACK1, RARRES1, RBIS, RNF8, RPL18A, RPL23, RPL30, RPL35A, RPL37A, RPL5, RPL6, RPLP0, RPS11, RPS12, RPS15A, RPS16, RPS21, RPS29, RPS5, RPS7, RPS9, RTN4, S100A14, S100A6, S100A9, S100P, SERF2, SERINC1, SERPINB7, SGO2, SLC25A4, SLC3A2, SNU13, SNX3, SPRR1B, SPRR3, SQSTM1, STX3, SWAP70, TMBIM6, TMEM106C, TMEM178B, TMPO, TPT1, TRAPPC1, TRPS1, TSPAN9, TSTD2, UPK3BL1, USP53, UTP23
Column: ppat.1010032.s007.docx-0-Nearest_human_gene
Caption: **S1**  Virus-host fusion transcripts identified by Nanopore analysis of HPV18 genome containing HFKs.Showing the nearest annotated human gene, coordinates of identified transcripts mapped to the human (Hg19) and HPV genomes and the number of reads detected.(DOCX)  Click here for additional data file

Genes (110): ABRACL, ANKRD22, ANXA1, AP2M1, ATF5, ATP2C1, ATP6V1C1, AZGP1, C19orf33, CALCOCO1, CD59, CDCP1, CENPA, CMC2, COX6C, COX7C, CPNE4, CPSF2, CRCT1, CXCL3, DBI, DNAJB1, DPYSL2, EEF1A1, EGR1, EIF1, EIF3G, EIF3K, ERCC6, FGGY, FTH1, FTL, GPC6, GSTP1, H2BC5, IL18, ITM2B, KCNG4, KLK10, KLK6, KRT16, KRT5, KRT6B, KRT7, KRT81, LCE3E, LCMT1, LEPROT, LGALS3, LGALS7B, LIMS3, LYPD2, MGME1, MGST1, MRPS21, MRPS6, MYL12B, NRAS, NTM, P3H2, PA2G4, PARD3, PDCD6, PERP, PFN1, PI4K2B, PLIN2, PNPT1, POLR2L, POP5, PPL, RAB18, RABAC1, RABGAP1L, RHCG, RNF11, RPL11, RPL12, RPL17, RPL24, RPL36, RPL37, RPL38, RPL39, RPL4, RPLP1, RPS12, RPS19, RPS28, RPS29, RPS6, RTRAF, RUBCN, RWDD4, S100A10, S100A8, S100A9, S100P, SELENOM, SENP7, SERINC2, SETD4, SPRR1B, STMP1, SYAP1, TMCO1, TMEM165, TPT1, VTI1B, YWHAZ
Column: ppat.1010032.s008.docx-0-Nearest_human_gene
Caption: S1 and **S2**  Virus-host fusion transcripts identified by Nanopore analysis of ΔCTCF-HPV18 genome containing HFKs.Showing the nearest annotated human gene, coordinates of identified transcripts mapped to the human (Hg19) and HPV genomes and the number of reads detected.(DOCX)  Click here for additional data file

Paper: PMC8594839
